Source: Rummagene, which extracts columns of genes from supplementary tables. Genes are given as human symbols even where the study used another organism, and not in the table's order.

Genes (6): GAPDH, IL17A, IL1B, IL6, MT-CO1, MT-CO2
Column: thc-30-thc228018.nxml--Primer_name
Caption: the instructions of reverse transcription cDNA kit (42∘C for 50 min and 72∘C for **1**)  RT-PCR primer sequencesGAPDHTNF-αIL-1βIL-6IL-17COX2COX1

Paper: PMC9028621
